Gene lists read by software from the paper's tables and supplementary files (Rummagene). Names were converted to human gene symbols, whatever the organism studied; row order is not kept.

Genes (6): TOP2A, ALK, PIK3CA, ROS1, ERBB2, EGFR
Column: oncotarget-05-12440.nxml--Gene
Caption: The most commonly amplified genes in our series were EGFR and HER2 (**1**)  Gene copy number/translocation analysis (FISH and/or CISH)cMETEGFRHER2PIK3CATOP2AALKROS1

Paper: PMC4322997
